Paper: PMC10713875 (part 6 of 6)
Source: Rummagene, which extracts columns of genes from supplementary tables. Genes are given as human symbols even where the study used another organism, and not in the table's order.

Column: CTM2-13-e1503-s002.xlsx-CD16highNK_PDvsH-Unnamed_0
Caption: and PDDM, we investigated the DEGs for each cell type (Figure 2A and Tables **S3**)  Supporting information  Click here for additional data file
Genes (2372): AASDHPPT ABCB1 ABCF1 ABHD14A ABHD17A ABI1 ABI3 ABRACL ACAA2 ACADM ACAP1 ACAT2 ACBD5 ACIN1 ACOT13 ACP1 ACSL3 ACSL5 ACTB ACTG1 ACTN4 ACTR10 ACTR1A ACTR1B ACTR2 ACTR3 ADA ADAM10 ADAM8 ADAP1 ADD1 ADD3 ADGRG5 ADNP ADRB2 ADRM1 AEBP2 AGO2 AGPAT4 AGTRAP AHCYL1 AHNAK AHSA1 AIDA AIP AK6 AKAP9 AKIRIN2 AKNA AKR1A1 AKR1B1 AKR1C3 AKT1 ALDH9A1 ALKBH5 ALKBH7 ALYREF AMD1 ANAPC11 ANKHD1 ANKRD11 ANKRD12 ANKRD13D ANKRD28 ANP32A ANP32B ANTKMT ANXA1 ANXA11 ANXA2 ANXA5 ANXA6 ANXA7 AP1S2 AP2B1 AP2M1 AP2S1 APBB1IP API5 APMAP APOBEC3C APOBEC3G APOBR APOL2 APOL3 APOL6 APPL1 APRT ARCN1 AREG ARF1 ARF3 ARF4 ARF5 ARFGAP2 ARHGAP1 ARHGAP10 ARHGAP15 ARHGAP25 ARHGAP30 ARHGAP45 ARHGDIA ARHGDIB ARHGEF2 ARHGEF3 ARID4A ARID5A ARK2C ARL1 ARL14EP ARL2 ARL2BP ARL4A ARL4C ARL6IP1 ARL6IP4 ARL6IP5 ARL6IP6 ARL8A ARLN ARMC1 ARPC1A ARPC1B ARPC2 ARPC3 ARPC4 ARPC5 ARPC5L ARPP19 ARRDC1 ARRDC3 ASCL2 ASF1A ASNSD1 ATF1 ATF2 ATF7IP ATG101 ATG2A ATG3 ATG5 ATL3 ATM ATOX1 ATP1A1 ATP2B4 ATP5F1A ATP5F1B ATP5F1C ATP5F1D ATP5F1E ATP5IF1 ATP5MC2 ATP5MC3 ATP5ME ATP5MF ATP5MG ATP5MJ ATP5MK ATP5PB ATP5PD ATP5PF ATP5PO ATP6AP2 ATP6V0C ATP6V0D1 ATP6V0E1 ATP6V1D ATP6V1E1 ATP6V1F ATP6V1G1 ATP8A1 ATRAID ATRX ATXN1 ATXN10 ATXN7 AUP1 AURKAIP1 AUTS2 B2M B3GALT4 B3GNT2 B4GALT3 B4GALT4 BANF1 BATF BAX BAZ1A BAZ1B BBC3 BCAP29 BCAP31 BCAS2 BCL11B BCL2L1 BCL7B BCL7C BCL9L BEX4 BFAR BHLHE40 BIN1 BLOC1S1 BLOC1S2 BLOC1S4 BNIP3L BOLA3 BORCS5 BORCS6 BPGM BRD2 BRD4 BRD9 BRI3 BRK1 BSG BST2 BTBD6 BTF3 BTG1 BTN3A2 BUB3 BZW1 C11orf21 C11orf58 C11orf68 C12orf57 C12orf75 C14orf119 C15orf61 C16orf54 C19orf12 C19orf53 C1D C1QBP C1orf162 C1orf35 C1orf56 C21orf91 C9orf78 CA5B CACYBP CALCOCO2 CALHM2 CALM1 CALM2 CALM3 CALR CAMK2G CAMTA1 CAP1 CAPN2 CAPNS1 CAPRIN1 CAPZA1 CAPZA2 CAPZB CARD11 CARD16 CARD19 CARD8 CASP1 CASP4 CASP8AP2 CAST CAT CBFB CBL CBLB CBR1 CBX1 CBX3 CBX6 CCDC107 CCDC117 CCDC12 CCDC137 CCDC174 CCDC28A CCDC28B CCDC85B CCDC88C CCDC90B CCDC92 CCL3L1 CCL4 CCL4L2 CCL5 CCM2 CCND2 CCND3 CCNDBP1 CCNH CCNI CCNL2 CCPG1 CCT2 CCT3 CCT4 CCT5 CCT6A CCT7 CCT8 CD151 CD2 CD244 CD247 CD2AP CD300A CD320 CD37 CD3D CD3E CD3G CD44 CD46 CD47 CD48 CD52 CD53 CD55 CD58 CD6 CD63 CD7 CD74 CD81 CD8A CD99 CDC123 CDC25B CDC26 CDC37 CDC42 CDC42EP3 CDC42SE1 CDC42SE2 CDC5L CDIP1 CDIPT CDK11B CDK2AP2 CDK4 CDK9 CDKN2D CDV3 CEBPB CEBPD CELF2 CEMIP2 CENPB CEP104 CEP250 CEP78 CERS2 CERT1 CFAP20 CFAP298 CFAP97 CFL1 CFLAR CGGBP1 CHCHD1 CHCHD10 CHCHD2 CHCHD7 CHD3 CHD4 CHIC2 CHMP2A CHMP4A CHMP4B CHMP5 CHORDC1 CHST11 CHST12 CHTOP CHURC1 CIAO2B CIB1 CIRBP CISD2 CISD3 CITED2 CKLF CLASP1 CLEC2B CLEC2D CLIC1 CLIC3 CLNS1A CLPP CLPTM1L CLTA CLTB CLTC CMC1 CMKLR1 CMPK1 CMTM3 CMTM6 CNBP CNIH1 CNIH4 CNN2 CNOT11 CNOT6L CNOT7 CNPPD1 CNPY2 COA3 COA4 COA6 COA8 COL6A2 COMMD6 COMMD8 COMT COMTD1 COPB1 COPB2 COPE COPS3 COPS4 COPS5 COPS6 COPS9 COPZ1 COQ10B CORO1A COX17 COX20 COX4I1 COX5A COX5B COX6A1 COX6B1 COX6C COX7A2 COX7A2L COX7B COX7C COX8A COXFA4 CPD CPNE1 CPNE3 CPSF2 CREB1 CREM CRIP1 CRLF3 CRNKL1 CRYBG1 CSDE1 CSK CSNK1A1 CSNK1G2 CSNK2A1 CSNK2A2 CSNK2B CST7 CSTB CTBP2 CTCF CTDNEP1 CTDSP1 CTDSP2 CTNNBIP1 CTR9 CTSC CTSS CTSW CTSZ CTU1 CUEDC2 CUL3 CUTA CWC15 CWC22 CX3CR1 CXCR2 CXCR4 CXXC5 CYB561D2 CYB5R3 CYBA CYC1 CYFIP2 CYP20A1 CYRIA CYRIB CYTH2 CYTH4 CYTIP CZIB DAD1 DAP3 DAXX DBI DBNL DBP DCAF10 DCAF15 DCK DCTN2 DCTN3 DCTPP1 DCXR DDIT4 DDOST DDT DDX1 DDX18 DDX21 DDX23 DDX24 DDX3X DDX46 DDX5 DDX50 DEDD2 DEGS1 DEK DENND2D DENR DERL1 DEXI DFFA DGKZ DHPS DHRS7 DIAPH1 DIP2A DKC1 DLGAP4 DNAJA1 DNAJA2 DNAJB14 DNAJB9 DNAJC1 DNAJC15 DNAJC19 DNAJC21 DNAJC8 DNMT1 DOCK2 DOK2 DPH3 DPM1 DPY30 DPYD DPYSL2 DR1 DRAP1 DSTN DTD1 DTYMK DUSP11 DUSP2 DUSP23 DUT DYNC1I2 DYNC1LI1 DYNLL1 DYNLRB1 DYNLT1 DYNLT3 DYRK2 E2F4 EAPP EBAG9 EBP ECH1 ECHDC1 ECHS1 ECI1 ECI2 EDF1 EEF1A1 EEF1B2 EEF1D EEF1E1 EEF1G EFHD2 EFR3A EHD1 EHMT2 EID1 EIF1 EIF1AX EIF1B EIF2AK2 EIF2B2 EIF2S1 EIF2S2 EIF3A EIF3D EIF3E EIF3F EIF3G EIF3H EIF3I EIF3J EIF3K EIF3L EIF3M EIF4A1 EIF4A2 EIF4A3 EIF4B EIF4E EIF4E3 EIF4EBP2 EIF4G2 EIF4H EIF5A EIF5B EIF6 ELOB ELOC ELOVL1 ELP5 EMC3 EMC6 EMC7 EMC8 EMG1 EML2 EMP3 ENO1 ENSA ENY2 EOMES EP300 EPRS1 EPSTI1 ERAP2 ERBB2 ERG28 ERGIC2 ERH ERN1 ERP29 ERP44 ESD ESYT1 ESYT2 ETHE1 ETS1 EVI2A EVI2B EVL EXOC5 EXOSC10 EXOSC6 EZR F8A1 FAM107B FAM117A FAM133B FAM162A FAM174C FAM3C FAM50A FAM89B FAM8A1 FASLG FAU FBRS FBXL3 FBXO34 FCGR3A FCRL6 FDFT1 FDPS FDX1 FERMT3 FEZ1 FGFBP2 FGFR1OP2 FGL2 FGR FIS1 FKBP11 FKBP1A FKBP2 FKBP3 FKBP5 FKBP8 FLII FLNA FLOT1 FLT3LG FMC1 FMNL1 FNBP1 FNTA FOS FOSB FOSL2 FOXN3 FSAF1 FTL FTSJ3 FUS FXR1 FXYD5 FYB1 FYTTD1 G3BP1 G6PD GAB3 GABARAPL2 GADD45A GADD45GIP1 GALC GALNT1 GAPDH GAR1 GART GAS7 GATA3 GBP1 GBP2 GBP3 GBP4 GBP5 GCLM GDI1 GDI2 GEMIN7 GET3 GFI1 GFOD1 GGA1 GHITM GID8 GIMAP1 GIMAP2 GIMAP4 GIMAP6 GIMAP7 GIPC1 GLCCI1 GLIPR1 GLIPR2 GLO1 GLOD4 GLRX GLS GLTP GLUD1 GLUL GMCL1 GMFG GNAI2 GNAI3 GNAS GNB1 GNB2 GNG2 GNG5 GNLY GNPTAB GOLGA7 GOLGA8B GOLM1 GOPC GPATCH11 GPATCH8 GPBP1 GPI GPR108 GPR174 GPR65 GPR68 GPSM3 GPX4 GRAP2 GRHPR GRK2 GRK6 GRSF1 GSAP GSDMD GSK3A GSTK1 GSTP1 GTF2A1 GTF2A2 GTF2E2 GTF2F1 GTF2H5 GTF3C6 GTPBP6 GUK1 GYG1 GZMA GZMH H1-10 H1-3 H2AC20 H2AZ1 H3-3A H4C3 HACD3 HAPSTR1 HAVCR2 HAX1 HCLS1 HCST HDAC1 HDAC2 HDAC7 HDDC2 HDDC3 HEBP2 HENMT1 HERC4 HERPUD2 HEXD HIGD1A HIGD2A HIKESHI HINT1 HIPK2 HLA-A HLA-B HLA-C HLA-DPA1 HLA-DPB1 HLA-DQB1 HLA-DRA HLA-DRB1 HLA-DRB5 HLA-E HLTF HMCES HMG20B HMGB1 HMGN2 HMGN3 HMGXB3 HMOX2 HNRNPA0 HNRNPA1 HNRNPA2B1 HNRNPAB HNRNPC HNRNPD HNRNPF HNRNPK HNRNPL HNRNPM HNRNPUL1 HOPX HOXB4 HP1BP3 HPF1 HPGD HPRT1 HSBP1 HSD17B10 HSP90AA1 HSP90AB1 HSP90B1 HSPA1A HSPA4 HSPA5 HSPA8 HSPA9 HSPB1 HSPD1 HSPE1 HSPH1 HTATSF1 IAH1 IARS2 ICAM3 ID2 IDH2 IDH3G IDS IER2 IER3IP1 IER5 IFI27L2 IFI6 IFITM1 IFITM2 IFITM3 IFNAR1 IFNAR2 IFNG IFNGR1 IFT25 IK IKBKG IKZF1 IKZF3 IL10RA IL12RB1 IL16 IL27RA IL2RB IL2RG IL32 ILF2 ILF3 ILK IMMP1L IMP3 IMPA1 IMPDH1 INIP IP6K2 IPCEF1 IQGAP1 IRF1 IRF2 IRF2BPL IRF3 IRF9 ISCA2 ISCU ISG20 IST1 ITCH ITGA4 ITGAE ITGAL ITGB1 ITGB1BP1 ITGB2 ITGB7 ITM2A ITM2B IVNS1ABP IWS1 JADE1 JAGN1 JAKMIP2 JAZF1 JPT1 JTB JUNB JUND KAT5 KATNA1 KCMF1 KCTD10 KDM5A KDM5B KGD4 KHDRBS1 KIAA0040 KIAA2013 KIF13B KIF21A KIF21B KIF2A KIF3A KIF5B KIFAP3 KIN KIR2DL1 KIR3DL2 KLF13 KLF2 KLF6 KLF9 KLHDC3 KLHL28 KLRC1 KLRC2 KLRC3 KLRF1 KLRK1 KMT2A KMT2B KMT2E KMT5A KMT5B KPNA3 KRABD5 KRAS KRCC1 KRI1 KRT10 KRTCAP2 KTN1 LAG3 LAGE3 LAIR2 LAMTOR2 LAMTOR3 LAMTOR4 LAMTOR5 LAPTM4A LAPTM5 LARP1 LARS1 LAT LAT2 LAX1 LBH LBR LCK LCP1 LCP2 LDHB LENG1 LENG8 LEO1 LEPROT LEPROTL1 LFNG LGALS1 LGALS3 LIMA1 LIMD2 LITAF LIX1L LLGL2 LMAN2 LMO4 LNPEP LPXN LRIF1 LRP10 LRRFIP1 LSG1 LSM1 LSM10 LSM14A LSM2 LSM3 LSM5 LSM6 LSM7 LSM8 LSP1 LTA4H LTAP1 LTB LTBP4 LY6E LY75 LY9 LYAR LYN LYPLA1 LYPLA2 LYSMD2 LYZ LZIC M6PR MAD2L2 MAF1 MAFF MAGED2 MAGOH MANF MAP1LC3B MAP2K2 MAP3K8 MAP4 MAP4K4 MAP7D1 MAPK1 MAPK13 MAPK14 MAPRE1 MARCHF9 MAST3 MAT2B MATK MAZ MBD2 MBD3 MBNL1 MBP MCL1 MCMBP MCRIP1 MCRS1 MCTP2 MDFIC MDH1 MDH2 ME2 MEA1 MEAF6 MED11 MED13L MED31 MED4 MED8 MESD METAP2 METRN METTL5 MFAP1 MGAT2 MGAT4A MGST3 MIA2 MICOS10 MICOS13 MICU2 MIDN MIEN1 MIER1 MIF MIF4GD MITD1 MLEC MLF2 MLLT6 MLX MMADHC MOB1A MOB3A MOB4 MOCS2 MORC3 MORF4L1 MORF4L2 MPC1 MPC2 MPHOSPH8 MPLKIP MPST MRFAP1 MRFAP1L1 MRPL10 MRPL13 MRPL18 MRPL19 MRPL20 MRPL22 MRPL27 MRPL3 MRPL33 MRPL34 MRPL36 MRPL4 MRPL40 MRPL41 MRPL43 MRPL46 MRPL47 MRPL48 MRPL50 MRPL51 MRPL52 MRPL54 MRPL57 MRPS10 MRPS14 MRPS18B MRPS18C MRPS23 MRPS24 MRPS26 MRPS30 MRPS31 MRPS33 MRPS34 MRPS35 MRPS5 MRPS6 MRPS9 MSL1 MSL2 MSMO1 MSN MT-ATP6 MT-CO2 MT-CO3 MT-CYB MT-ND1 MT-ND2 MT-ND3 MT-ND4 MTCH2 MTDH MTIF3 MTLN MTMR14 MTPN MTREX MTRFR MTSS1 MUS81 MVP MX1 MXD4 MXRA7 MYADM MYL12A MYL12B MYL6 MYO1F MYO1G MYO6 MYOM2 MZT2A MZT2B NAA10 NAA38 NACA NAGK NAP1L1 NARS1 NAXE NBN NBPF19 NCALD NCAM1 NCBP2AS2 NCK1 NCK2 NCOA4 NCOR1 NCR3 NDEL1 NDFIP1 NDUFA1 NDUFA11 NDUFA12 NDUFA13 NDUFA2 NDUFA3 NDUFA6 NDUFA8 NDUFAB1 NDUFAF3 NDUFAF4 NDUFAF8 NDUFB1 NDUFB10 NDUFB11 NDUFB2 NDUFB3 NDUFB4 NDUFB5 NDUFB6 NDUFB7 NDUFB8 NDUFB9 NDUFC1 NDUFC2 NDUFS2 NDUFS3 NDUFS5 NDUFS6 NDUFS7 NDUFV2 NEDD8 NEK7 NELFB NEU1 NFATC3 NFIL3 NFKBIA NFYB NHERF1 NIBAN1 NICOL1 NIFK NINJ1 NIP7 NIPA2 NKG7 NLRC3 NME2 NME3 NMRK1 NMT1 NMUR1 NOB1 NOL7 NOP10 NOP53 NOP56 NOSIP NOTCH1 NOTCH2 NPAT NPC2 NPEPPS NPM1 NPRL2 NPRL3 NPTN NR3C1 NR4A2 NRBF2 NRBP1 NSA2 NSG1 NSL1 NT5DC1 NUCB2 NUCKS1 NUCLEOLIN NUDC NUDT16L1 NUDT5 NUP153 NUP50 NUP62 NXT1 OASL OAZ1 OCIAD1 OGFR OPTN ORAI1 ORMDL2 ORMDL3 OSBPL8 OST4 OSTC OSTF1 OTUB1 PA2G4 PABPC1 PABPN1 PAFAH1B1 PAG1 PAIP1 PAK2 PALLD PAPOLG PARK7 PARP1 PARP8 PATL2 PBRM1 PCBP1 PCBP2 PCF11 PCID2 PCM1 PCMT1 PCNA PCSK5 PDAP1 PDCD10 PDCD4 PDCD5 PDCD6 PDCD7 PDCL PDE3B PDE4A PDE4D PDGFD PDHA1 PDIA3 PDIA6 PDLIM1 PDLIM2 PDPK1 PDRG1 PDZD11 PEBP1 PEF1 PET100 PEX2 PFDN1 PFDN2 PFDN4 PFDN5 PFDN6 PFKP PFN1 PGAM1 PGAP6 PGK1 PGLS PGP PHB2 PHC2 PHF1 PHF23 PHF5A PIGBOS1 PIGF PIGP PIGX PIH1D1 PIK3CD PIK3CG PIK3IP1 PIK3R1 PIM1 PIM2 PIP4K2A PITHD1 PITPNA PITPNB PJA2 PKM PLAAT3 PLAAT4 PLAC8 PLCL2 PLEK PLEKHA1 PLEKHF1 PLP2 PLPBP PNISR PNN PNP PNRC1 PNRC2 POFUT4 POLDIP3 POLE4 POLR1D POLR1H POLR2F POLR2G POLR2I POLR2J POLR2J3 POLR2K POLR2L POLR3K POMP POP4 POP7 POU2F2 PPA1 PPCS PPDPF PPIA PPIB PPID PPIG PPIL2 PPIL4 PPM1B PPM1G PPM1M PPP1CA PPP1CB PPP1R10 PPP1R11 PPP1R12A PPP1R14B PPP1R15A PPP1R18 PPP1R35 PPP1R7 PPP2CA PPP2R1A PPP2R2A PPP2R2B PPP3CA PPP4C PPP4R2 PPP4R3A PPP4R3B PRDM1 PRDX1 PRDX2 PRDX3 PRDX4 PRDX5 PRELID1 PRF1 PRKAR1A PRKD2 PRKDC PRKRIP1 PRMT1 PRMT2 PRPF6 PRPSAP1 PRR13 PRR5 PRR5L PRRC2C PRSS23 PSAP PSD4 PSENEN PSIP1 PSMA1 PSMA2 PSMA3 PSMA4 PSMA5 PSMA6 PSMA7 PSMB1 PSMB10 PSMB2 PSMB3 PSMB4 PSMB5 PSMB6 PSMB8 PSMB9 PSMC2 PSMC3 PSMC4 PSMC5 PSMC6 PSMD1 PSMD11 PSMD12 PSMD14 PSMD2 PSMD4 PSMD6 PSMD7 PSMD8 PSME1 PSME2 PSMF1 PSMG2 PSMG3 PSTPIP1 PTBP3 PTCH1 PTGDR PTGDS PTGER2 PTGER4 PTGES3 PTMA PTMS PTP4A2 PTPMT1 PTPN12 PTPN22 PTPN4 PTPN6 PTPN7 PTPRC PTPRE PURA PWP1 PXN PYCARD PYCR2 PYURF RAB10 RAB11A RAB11B RAB11FIP1 RAB14 RAB1B RAB22A RAB27A RAB27B RAB29 RAB2A RAB37 RAB5C RAB5IF RAB8A RAB8B RABAC1 RABEP1 RABIF RAC1 RAC2 RACK1 RAD21 RAD23A RAD23B RAD51C RAD9A RALA RALBP1 RALGDS RAMAC RAN RANBP1 RAP1A RAP1B RAP1GAP2 RAP1GDS1 RAP2A RAP2B RASA2 RASA3 RASAL3 RASGRP1 RASSF1 RB1 RBBP7 RBIS RBL2 RBM10 RBM17 RBM18 RBM22 RBM23 RBM26 RBM38 RBM42 RBM8A RBMS1 RBX1 RC3H1 RCN2 RCSD1 RDH11 RDX RECQL REEP5 REL REPIN1 RER1 RESF1 REST REX1BD REXO2 REXO4 RFLNB RFX1 RGS1 RGS10 RGS14 RGS19 RGS3 RGS9 RHEB RHOA RHOB RHOBTB3 RHOC RHOF RHOG RHOH RHOQ RICTOR RIGI RIPOR2 RNASET2 RNF115 RNF126 RNF130 RNF139 RNF167 RNF181 RNF187 RNF213 RNF34 RNF44 RNF5 RNF6 RNF7 RNF8 RNH1 RNPEPL1 RO60 ROCK1 ROMO1 RORA RPA2 RPA3 RPAP3 RPL10 RPL10A RPL11 RPL13 RPL13A RPL14 RPL15 RPL17 RPL18 RPL18A RPL19 RPL21 RPL22 RPL23 RPL23A RPL24 RPL26 RPL26L1 RPL27 RPL27A RPL28 RPL29 RPL3 RPL30 RPL31 RPL32 RPL34 RPL35 RPL35A RPL36 RPL36AL RPL37 RPL37A RPL38 RPL39 RPL4 RPL41 RPL5 RPL6 RPL7 RPL7A RPL7L1 RPL8 RPL9 RPLP0 RPLP1 RPLP2 RPN2 RPP38 RPS10 RPS11 RPS12 RPS13 RPS14 RPS15 RPS15A RPS16 RPS18 RPS19 RPS2 RPS20 RPS21 RPS23 RPS24 RPS25 RPS27 RPS27A RPS27L RPS28 RPS29 RPS3 RPS4X RPS5 RPS6 RPS6KA1 RPS7 RPS8 RPS9 RPSA RRAGA RRAGC RRBP1 RRP15 RRP1B RRP36 RSBN1 RSBN1L RSL1D1 RSL24D1 RSRP1 RTF2 RTN4 RTRAF RUFY1 RUNX1 RWDD1 RWDD4 RYK S100A10 S100A11 S100A4 S100A6 S100B S1PR1 S1PR4 S1PR5 SACM1L SAMD1 SAMD3 SAMHD1 SAMSN1 SAP18 SAR1A SAR1B SASH3 SAT1 SAT2 SBK1 SBNO1 SCAF11 SCAMP2 SCOC SCP2 SDAD1 SDF2 SDF2L1 SDHA SDHAF1 SDHAF2 SDHB SDHC SDHD SEC11A SEC11C SEC13 SEC14L1 SEC22B SEC61B SEC61G SEC62 SELENOF SELENOH SELENOK SELENOS SELENOT SELENOW SELPLG SEM1 SENP6 SEPTIN1 SEPTIN11 SEPTIN2 SEPTIN6 SEPTIN7 SEPTIN9 SERBP1 SERF2 SERP1 SET SF3A3 SF3B1 SF3B3 SF3B6 SFPQ SFT2D1 SH2D1A SH2D1B SH2D3C SH3BGRL SH3BGRL3 SH3BP1 SH3GLB1 SH3GLB2 SH3KBP1 SHFL SHKBP1 SHOC2 SIGIRR SIGLEC7 SIVA1 SKA2 SKAP1 SKAP2 SKP1 SLA SLA2 SLAMF7 SLBP SLC15A4 SLC1A5 SLC20A1 SLC25A11 SLC25A3 SLC25A38 SLC25A5 SLC25A6 SLC27A3 SLC2A1 SLC2A3 SLC2A4RG SLC38A2 SLC52A2 SLC5A3 SLC66A3 SLC75A1 SLCO3A1 SLCO4C1 SLFN5 SLIRP SLK SLTM SMAP2 SMARCA5 SMARCB1 SMARCD2 SMC1A SMC3 SMDT1 SMIM12 SMIM20 SMIM26 SMIM29 SMIM7 SMS SNAP29 SNAPC5 SNAPIN SNIP1 SNRNP27 SNRNP40 SNRPB SNRPB2 SNRPD1 SNRPD2 SNRPD3 SNRPE SNRPF SNRPG SNRPN SNTB2 SNU13 SNUPN SNW1 SNX10 SNX17 SNX18 SNX2 SNX20 SNX27 SNX3 SNX5 SNX6 SOCS1 SOD1 SON SP100 SP4 SPAG7 SPART SPCS1 SPCS2 SPCS3 SPN SPON2 SPOP SPTY2D1 SQOR SQSTM1 SRI SRP14 SRP19 SRP54 SRP68 SRP9 SRPK1 SRPRA SRPRB SRRM2 SRSF11 SRSF3 SRSF4 SRSF9 SS18L2 SSB SSBP1 SSBP3 SSBP4 SSH2 SSNA1 SSR1 SSR2 SSR4 SSU72 ST13 ST6GAL1 ST8SIA4 STAG2 STAMBP STARD3NL STAT5B STIP1 STK10 STK17A STK25 STK38 STK39 STMP1 STN1 STOM STOML2 STRAP STUB1 STX11 STX4 STX5 STX7 STXBP3 SUB1 SUCLA2 SUCLG1 SUDS3 SUGP2 SUGT1 SUMO1 SUMO2 SUN2 SUPT16H SUPT20H SUPT4H1 SUPV3L1 SURF4 SURF6 SVBP SVIP SYK SYNCRIP SYNGR1 SYNGR2 SYNRG SYS1 SYT11 SYTL1 SYTL2 SYTL3 TADA3 TAF10 TAF12 TAF1B TAF1D TAF7 TAGAP TAGLN2 TALDO1 TANK TAOK3 TAP1 TAPBP TARS1 TASOR TBC1D10B TBC1D10C TBCA TBCB TBX21 TCEA1 TCHP TCOF1 TCP1 TDG TDP2 TECR TENT4B TERF2IP TES TESC TET2 TEX264 TFAM TFEB TGFB1 TGFBR1 TGFBR3 TGS1 THAP1 THAP11 THAP12 THAP5 THOC3 THOC7 THRAP3 THUMPD1 THUMPD3 THYN1 TIA1 TIAL1 TIGIT TIMM10 TIMM17B TIMM8B TIMMDC1 TIMP1 TINF2 TIPARP TIPE2 TIPRL TKT TLE1 TLE5 TLN1 TLNRD1 TM2D3 TM9SF2 TMA7 TMBIM1 TMBIM4 TMBIM6 TMC8 TMCO1 TMED2 TMED5 TMEM106B TMEM106C TMEM109 TMEM120B TMEM123 TMEM126A TMEM126B TMEM134 TMEM147 TMEM160 TMEM167A TMEM170A TMEM179B TMEM203 TMEM219 TMEM230 TMEM248 TMEM250 TMEM256 TMEM258 TMEM273 TMEM35B TMEM50A TMEM50B TMEM59 TMEM87A TMEM9B TMIGD2 TMSB10 TMSB4X TMX1 TMX4 TNFAIP3 TNFAIP8 TNFRSF1A TNFSF10 TNFSF12 TNFSF14 TNIP1 TNIP2 TNRC6C TOB1 TOB2 TOMM20 TOMM7 TOP1 TOP2B TOR1A TOR1AIP1 TP53 TP53RK TPGS2 TPI1 TPM3 TPM4 TPR TPRG1L TPST2 TPT1 TRADD TRAF3IP3 TRAM1 TRAPPC1 TRAPPC4 TRAPPC5 TRIM22 TRIM27 TRIM28 TRIM8 TRIP11 TRIR TRMT112 TRNAU1AP TRPV2 TSC22D3 TSC22D4 TSEN15 TSEN34 TSEN54 TSG101 TSNAX TSPAN14 TSPAN2 TSPAN32 TSPAN5 TSPO TSPYL1 TSPYL2 TSR3 TSTD1 TTC1 TTC14 TTC16 TTC38 TUBA1A TUBA1B TUBA1C TUBB TUBB4B TUFM TUSC2 TWF2 TXN TXNDC15 TXNDC17 TXNDC9 TXNIP TXNL1 TXNRD1 TYROBP TYW3 UAP1 UBA2 UBA52 UBAC2 UBB UBC UBE2A UBE2B UBE2D1 UBE2D3 UBE2E3 UBE2F UBE2G1 UBE2I UBE2L3 UBE2M UBE2N UBE2R2 UBE2S UBE2Z UBL4A UBL5 UBQLN1 UBTF UBXN1 UBXN2A UBXN4 UCP2 UFC1 UFL1 UFSP2 UGP2 UNC45A UNC50 UPF2 UPF3A UQCR10 UQCR11 UQCRB UQCRFS1 UQCRH UQCRQ URI1 USE1 USO1 USP1 USP14 USP28 USP34 USP9Y UTP11 UTP6 UTS2 UTY UXT VAMP2 VAMP5 VAMP8 VAPA VASP VAV3 VBP1 VCF1 VCL VCP VDAC1 VDAC2 VDAC3 VEGFB VEZF1 VGLL4 VIM VKORC1 VMA21 VMA22 VMP1 VOPP1 VPS28 VPS29 VPS35 VPS36 VPS37B VPS4B VTA1 VTI1B WAC WAS WASF2 WASHC3 WBP4 WDR1 WDR54 WDR74 WDR82 WDR83OS WHAMM WIPF1 WIPF2 WIPI1 WIPI2 WSB1 WTAP XAF1 XBP1 XCL2 XIAP XRCC5 XRCC6 XRN2 XRRA1 YAF2 YBX1 YES1 YIF1A YIPF3 YIPF5 YPEL1 YPEL3 YPEL5 YTHDC1 YTHDF2 YWHAB YWHAE YWHAH YWHAQ YWHAZ YY1 ZAP70 ZBTB11 ZBTB16 ZBTB38 ZBTB4 ZBTB7A ZC3H13 ZC3H15 ZC3H8 ZCCHC3 ZFAND6 ZFP36 ZFP36L1 ZFP36L2 ZFR ZFTRAF1 ZFX ZFYVE28 ZMAT2 ZMYND8 ZNF146 ZNF148 ZNF217 ZNF22 ZNF24 ZNF276 ZNF428 ZNF524 ZNF595 ZNF600 ZNF641 ZNF701 ZNF706 ZNF721 ZNF787 ZNF831 ZNHIT1 ZNHIT3 ZNRF2 ZRSR2 ZYX

Column: CTM2-13-e1503-s002.xlsx-CD56highNK_PDvsH-Unnamed_0
Caption: and PDDM, we investigated the DEGs for each cell type (Figure 2A and Tables **S3**)  Supporting information  Click here for additional data file
Genes (132): ACTB ACTR3 APOBEC3G AREG ARPC2 ARPC5 ATP5F1E B2M BANF1 CALM1 CCL5 CD2 CD52 CD81 CDC42 CEMIP2 CFL1 CLIC1 COA8 CST7 CTSC CXCR4 DAD1 DOK2 DUSP2 DYNLL1 EEF1G EMP3 EOMES FAU FCER1G FKBP5 GIMAP7 GNAS GNLY GZMA H3-3A H4C3 HCST HDGFL2 HLA-B HLA-C HNRNPF HOPX HSPA8 IFITM1 IFITM2 IL2RB IL32 ITGB2 JUND KIR2DL4 KLF6 KLRF1 MAFF MAP3K8 MBP MT-CO3 MYL12A MYL12B MYL6 NDUFA12 NDUFA3 NFKBIA NHERF1 NKG7 NOL7 OAZ1 PFN1 PIK3IP1 PLEK PRELID1 PTMA PTPRC RAC2 RESF1 RO60 RPL10 RPL13 RPL13A RPL21 RPL22 RPL23A RPL24 RPL27 RPL27A RPL30 RPL31 RPL34 RPL35 RPL35A RPL41 RPL7A RPLP2 RPS12 RPS14 RPS15 RPS23 RPS27 RPS27A RPS28 RPS29 RPS7 RPS8 RPS9 S100A4 SEPTIN7 SERF2 SH3BGRL3 SLC1A5 SMAP2 SOCS1 STK17A SYTL3 TAMALIN TEX30 TLE1 TLE5 TMA7 TMSB10 TMSB4X TOMM7 TPT1 TUBA4A TXNIP TYROBP UBL5 VIM XBP1 YWHAB ZFP36 ZFP36L1

Column: CTM2-13-e1503-s002.xlsx-naiveB_PDvsH-Unnamed_0
Caption: and PDDM, we investigated the DEGs for each cell type (Figure 2A and Tables **S3**)  Supporting information  Click here for additional data file
Genes (303): ABHD17A ACTR2 ACTR3 AFTPH AHNAK AKAP13 ANXA1 APBB1IP ARHGAP30 ARL14EP ARL6IP5 ARPC1B ATF7IP2 ATP5F1E ATP5IF1 ATP5MC2 ATP5MC3 ATP5ME ATP5MF ATP5MK ATP6V0E1 B3GNT2 BANK1 BASP1 BICD2 BIRC3 BTG1 BTLA C1orf56 CACYBP CARMIL1 CASP4 CAST CAT CCDC50 CCL5 CCND3 CCNG2 CCR6 CD180 CD44 CD48 CD52 CD63 CD69 CD74 CD79B CD82 CD83 CEMIP2 CHCHD10 CHD4 CIRBP CLIC1 CNTNAP2 COMMD6 CRIP1 CSK CTSC CTSS CXCR4 CYBA CYSLTR1 DNAJC8 DUSP1 DYNLL1 EFHD2 EIF1 EIF2S2 EIF4G2 ELF1 ELK3 EMP3 ERP29 EVI2A EVI2B EZR FAM107B FCMR FCRL2 FKBP5 FTH1 GAPT GLIPR1 GLO1 GLRX GM2A GNA12 GNAI2 GNAS GNG2 GNG5 GNLY GPATCH11 GPR18 H2AC20 H2AZ1 H3-3A H3-3B H4C3 HCST HHEX HLA-DPA1 HLA-DQA2 HLA-DRB1 HLA-DRB5 HNRNPF HOPX HSPA8 HVCN1 ID3 IFI16 IFI30 IFI44L IKZF3 IL27RA IL2RG IL4R IRF1 IRF9 IRS2 ISCU ISG20 ITGA4 ITGB2 ITM2C JUN JUNB KIAA0040 KLF2 KLF9 KMT2A KRABD5 KRTCAP2 LAPTM5 LARP4B LAT2 LCP1 LFNG LGALS1 LSP1 LTB LY86 LYZ MAP3K1 MARCKS MBD2 MBP MCL1 MED11 MGME1 MIF MKNK2 MRPL51 MS4A1 MT-ATP8 MT-CO3 MT-CYB MT-ND3 MT-ND4 MT-ND4L MT-ND5 MT-ND6 MYL12A MYL12B MYL6 NAP1L1 NASP NCK2 NDUFA13 NDUFA3 NDUFB1 NDUFB2 NFKBIA NFKBID NFYB NIBAN3 NKG7 NOP10 NRBF2 NSA2 NUDT21 OSBPL11 PAPOLA PARP1 PARP14 PELI1 PFN1 PIK3IP1 PIM3 PLCG2 PLD4 PLEK PLEKHF2 PLEKHO1 PMAIP1 PNP POLD4 POLR2L PPIA PSMA5 PSMA7 PSMB10 PSMC6 PTPN6 PTPRC RAB8B RAC2 RALGPS2 RAP1A RBM3 RBM38 RECQL RFTN1 RHOA RNASEK RPAP3 RPL10 RPL12 RPL13A RPL17 RPL23 RPL23A RPL27 RPL27A RPL28 RPL29 RPL31 RPL36AL RPL38 RPL7 RPL8 RPLP2 RPS12 RPS17 RPS20 RPS26 RPS27 RPS29 RPS3 RPS3A RPS4Y1 RPS9 S100A10 S100A11 S100A4 S100A6 S100A8 S100A9 SARAF SASH3 SELENOH SERBP1 SESN1 SF1 SH3BGRL3 SH3GLB1 SMAP2 SOCS1 SPIB SRSF5 STK4 STX7 SWAP70 TALDO1 TAMALIN TASL TCEA1 TLE1 TLR10 TMA7 TMEM123 TMSB4X TMT1A TNFAIP3 TNFRSF13C TNFSF10 TP53 TP53INP1 TPM3 TRAPPC5 TRIM13 TRIM22 TSC22D3 TTN TXNIP UBE2J1 UBL5 UQCR10 USP12 USP53 VAMP2 VIM WIPF1 XAF1 YBX3 YWHAB ZBTB16 ZFAND6 ZFP36L2 ZNF217 ZNF318 ZNF737

Column: CTM2-13-e1503-s002.xlsx-switchedmemoryB_PDvsH-Unnamed_0
Caption: and PDDM, we investigated the DEGs for each cell type (Figure 2A and Tables **S3**)  Supporting information  Click here for additional data file
Genes (159): ARL14EP ARPC1B ATP5F1E ATP5ME BIN1 BTG1 CCND3 CD180 CD24 CD48 CD69 CD79B CD83 CEMIP2 CIAO2A CIRBP COX16 COX17 CRIP1 CXCR4 DDIT4 DDX5 DNAJA1 DPYSL2 DUSP1 DYNC1I2 DYNLL1 EEF1G EEF2 ELOA EZR FAM107B FCMR FKBP5 GABARAP GAPT GNLY H1-10 H2AC20 H3-3A H3-3B H4C3 HERPUD1 HLA-DPA1 HLA-DQB1 HLA-DRB5 HVCN1 IFI16 IFI30 IKZF3 ING2 IRF1 ISG20 ITGA4 ITGB1 JUN KLF9 KRTCAP2 LAPTM5 LBH LTB MAT2B MCL1 MICOS10 MIF MRPS24 MT-ATP8 MT-CO3 MT-ND3 MT-ND4L MT-ND5 MT-ND6 NDUFB1 NFKBIA NIBAN3 NME2 NMT1 PALM2AKAP2 PELI1 PET100 PIK3IP1 PLCG2 PLEK PMAIP1 POLD4 PPIA PRDM1 PRKCB PTPRC QRSL1 RALGPS2 RBIS RESF1 RNASEK RPL12 RPL13A RPL17 RPL21 RPL23 RPL23A RPL26 RPL27 RPL27A RPL28 RPL31 RPL34 RPL35 RPL35A RPL36 RPL36A RPL37 RPL37A RPL38 RPL39 RPL6 RPL7 RPL8 RPLP2 RPS11 RPS17 RPS20 RPS21 RPS25 RPS26 RPS27 RPS28 RPS29 RPS3 RPS3A RPS4Y1 RPS8 RPS9 S100A4 S100A6 SEPTIN6 SEPTIN7 SF1 SH2D3C SHOC2 SIRAL2 SOCS1 TAMALIN TFRC THEMIS2 TLE1 TLE5 TMA7 TMSB4X TOMM6 TOMM7 TP53INP1 TRAPPC5 TSC22D3 TUBB6 TXNIP UBA52 UBE2V1 ZBTB20 ZFP36L2

Column: CTM2-13-e1503-s002.xlsx-nonclassicmono_PDvsH-Unnamed_0
Caption: and PDDM, we investigated the DEGs for each cell type (Figure 2A and Tables **S3**)  Supporting information  Click here for additional data file
Genes (246): ABRACL ACSL1 ACTG1 ACTR2 ADK ADM ADRB2 AMDHD2 APOBEC3A AQP9 ARHGAP25 ARHGAP30 ARL4A ARL6IP4 ARL6IP5 ARPC2 ARPC5 ATG3 B2M BCL3 BHLHE40 BID BIN2 BPTF CAT CCDC88C CCNI CD101 CD163 CD52 CD74 CDA CDC42 CDC42EP3 CDKN1A CEBPA CEBPD CELF2 CHST2 CKAP2 CLEC4F CLTC CRIP1 CTBP2 CTCF CX3CR1 CXCR4 CYFIP2 DDIT4 DDX3Y DOK2 DUSP5 DUSP6 DYNLL1 EEF1G EIF1AY EIF4G2 EIF5A EPSTI1 ERAP2 ETS2 FAM110A FCER1G FCGR1A FCGR3A FGL2 FKBP5 FLVCR2 FPR1 FPR2 GAPDH GDI2 GIMAP7 GIMAP8 GLUL GNAI2 GNAS GNG2 GPR35 GPR65 GRINA H1-3 H1-4 H2AC20 H3-3A H4C3 HCAR3 HES1 HHEX HLA-B HLA-C HLA-DPA1 HLA-DPB1 HLA-DQA2 HLA-DQB1 HMGB2 HSP90AA1 HSPA8 IFI44 IFI44L IFI6 IFITM3 IFNAR1 IKZF1 IRS2 ISG15 ITGA4 ITGB2 JAML JDP2 KCNAB2 KDM5D KLF4 KLF6 KLF9 LAMTOR4 LFNG LGALS2 LGALS3BP LILRB1 LITAF LST1 LTA4H LY6E LYL1 LYN LYST MAP3K8 MCL1 MT-CO1 MT2A MX1 MXD4 NABP1 NAMPT NAP1L1 NCF1 NFKBIA NLRP3 NRBF2 NUDT16 NUP214 OASL OLIG1 OSBPL11 OSBPL8 OXR1 P2RY1 PABPC1 PAK1 PER1 PHC2 PIK3CG PIM1 PIM3 PKP2 PLAC8 PLAGL2 PLCG2 PLEK PLK3 PLSCR1 POLD4 POU2F2 PSME2 PTMA PTPN6 RAB14 RASA4 RESF1 RHOB RNASEK RNF144B RPL10A RPL12 RPL15 RPL17 RPL21 RPL3 RPL39 RPL5 RPL6 RPL7A RPS16 RPS17 RPS2 RPS4Y1 RPS6 RPS7 RSAD2 RSRP1 SAMSN1 SAP30 SCARB2 SEC11A SGMS2 SH2D3C SH3BGRL3 SIDT2 SIGLEC14 SLC11A1 SLC1A3 SLC25A6 SMAP2 SOCS3 SPATS2L SRGAP1 SRGAP2 SRGN STK17B STK38 TAGLN TAGLN2 TAMALIN TBC1D10C TCF7L2 TESC THBS1 TIMP1 TKT TLR2 TMEM176A TMEM176B TMSB4X TNFAIP3 TNFRSF1B TNFSF13B TOMM7 TRAF3IP3 TREM1 TRIM14 TSC22D3 TTC39C TYMP UTRN UTY VMO1 WASF2 WSB1 YWHAB ZBTB16 ZFAND5 ZFP36 ZNF106 ZNF217 ZNF703

Column: CTM2-13-e1503-s002.xlsx-gdT_PDvsH-Unnamed_0
Caption: and PDDM, we investigated the DEGs for each cell type (Figure 2A and Tables **S3**)  Supporting information  Click here for additional data file
Genes (223): AKNA AREG ARID5A ATG2A ATP5F1E ATP6V1G1 B2M B4GALT1 BTG1 BTG2 C12orf75 CCL3L1 CCL4 CCNH CCR5 CD2 CD55 CD63 CD69 CDC42EP3 CEBPB CEMIP2 CIRBP CMC1 CNOT6L CREM CRIP1 CRYBG1 CTSC CX3CR1 CXCR4 CYTIP DDIT4 DDX3X DDX3Y DNAJB1 DUSP1 DUSP2 DYNLL1 DYNLT1 EEF1A1 EEF1D EEF2 EIF1 ELF1 EML4 EOMES ERN1 ETS1 FAM133B FAM177A1 FAU FKBP11 FKBP5 FOS FOSL2 FTH1 FXYD5 FYN GABARAPL1 GIMAP1 GIMAP4 GIMAP5 GIMAP7 GPR68 GZMA H2AC20 H3-3B H4C3 HERPUD1 HLA-DQA1 HLA-DRB5 HNRNPDL HNRNPUL1 HOPX HPGD IFI44L IFI6 IFNG IFNGR1 IFRD1 IL7R IQGAP2 ISG20 JOSD1 JUN JUNB KLF2 KLF3 KLF9 KLRG1 KLRK1 LDHA LEPROTL1 LGALS1 LITAF LY6E MAFF MAP3K8 METRNL MGAT4A MT-CO2 MT-CO3 MT-CYB MT-ND4 MT2A MYBL1 NFKBIA NHERF1 PCBP1 PDE3B PDE4B PDE4D PER1 PFKFB3 PIK3IP1 PIK3R1 PIM2 PLCG2 PLEK PLK3 PPP2R5C PRDM1 PRKACB PRKX PTMA RAB8B RACK1 RBM38 RGS1 RHOU RNF115 RNF125 RNF166 RPL10 RPL11 RPL12 RPL13 RPL14 RPL15 RPL18 RPL18A RPL19 RPL24 RPL27A RPL28 RPL29 RPL3 RPL30 RPL32 RPL38 RPL4 RPL41 RPL5 RPL7A RPL8 RPL9 RPLP0 RPLP1 RPS10 RPS12 RPS13 RPS14 RPS15 RPS15A RPS16 RPS2 RPS23 RPS24 RPS26 RPS27 RPS27A RPS29 RPS3 RPS3A RPS4X RPS4Y1 RPS5 RPS6 RPS7 RPSA RUNX3 S100A11 S100A4 SAMSN1 SARAF SC5D SERP1 SF1 SH2D1A SH2D2A SLA2 SLC7A5 SMAP2 SMCHD1 SOCS1 SPN SPOCK2 SRGN SRSF7 STAT4 STK17A SYAP1 SYTL3 TENT4B TENT5C THEMIS TMA7 TMCO1 TMSB4X TNFAIP3 TNFRSF1B TOB1 TSC22D3 TSPYL2 TUBA4A TXNIP UBC UBL5 YBX3 ZBTB16 ZFP36 ZFP36L2

Column: CTM2-13-e1503-s002.xlsx-MAIT_PDvsH-Unnamed_0
Caption: and PDDM, we investigated the DEGs for each cell type (Figure 2A and Tables **S3**)  Supporting information  Click here for additional data file
Genes (515): ABHD17A ABRACL ACTB ACTG1 ACTR3 ALOX5AP ANKHD1 ANTKMT ANXA1 ANXA2 APBB1IP APOBEC3C APOBEC3G APRT AQP3 ARF5 ARHGDIB ARL2BP ARL4C ARPC1B ARPC2 ARPC3 ARPC5L ASNSD1 ATP5F1E ATP5MC2 ATP5MC3 ATP5ME ATP5MF ATP5MG ATP5MJ ATP5MK ATP5PF ATP6V0C ATP6V0E1 ATXN7 B2M BANF1 BATF BCAP31 BCL7C BRK1 BST2 BTF3 C11orf58 C12orf57 C16orf54 C19orf53 C1QBP C1orf56 CALM1 CALM3 CALR CAP1 CAPN1 CAPZA1 CAPZB CARD16 CASP1 CASP4 CCL5 CCNI CD2 CD247 CD27 CD37 CD3D CD3E CD3G CD48 CD52 CD55 CD63 CD7 CD74 CD81 CD99 CDC42 CDC42EP3 CDK2AP2 CDKN2D CERT1 CFL1 CHCHD2 CIAO2B CISD3 CITED2 CKLF CLIC1 CMC1 CMTM3 CNBP CNN2 CNOT6L COMMD6 COMT COPS9 CORO1A CORO1B COX4I1 COX5B COX6A1 COX6B1 COX6C COX7A2 COX7A2L COX7B COX7C COXFA4 CREM CRIP1 CRYBG1 CSK CST7 CTSA CTSC CTSD CTSW CXCR4 CYBA DAD1 DBI DBP DDIT4 DDX5 DENND2D DNAJA1 DNPH1 DOK2 DUSP2 DYNLL1 ECH1 EEF1A1 EEF1B2 EEF1D EEF1G EEF2 EFHD2 EIF1 EIF1AX EIF3L EIF4A2 EIF5A ELOB EMP3 ENO1 EOMES ERGIC2 ETS1 EVL F8A1 FAM117A FAM174C FAM89B FAU FKBP2 FKBP5 FKBP8 FLT3LG FOS FOSB FTL FXYD5 GABARAP GABARAPL2 GAPDH GATA3 GBP4 GBP5 GET3 GIMAP1 GIMAP4 GIMAP7 GMFG GNAI2 GNAS GPSM3 GSTP1 GYPC GZMA GZMK GZMM H1-3 H2AZ1 H3-3A H3-3B H4C3 HCST HINT1 HLA-A HLA-B HLA-C HLA-E HMGN1 HNRNPA1 HNRNPA2B1 HNRNPF HNRNPK HSP90AA1 HSPA1A HSPA8 ICAM3 IFITM1 IFITM2 IL16 IL27RA IL2RG IL32 INPP4B IRF1 ITGB2 ITM2B JTB JUNB JUND KDSR KLF3 KLF6 KLF9 KLRG1 KLRK1 KRT10 LAT LAX1 LBH LCK LCP2 LDHB LGALS1 LIMD2 LIME1 LSP1 LTAP1 LTB LY6E LY9 MATK MAZ MBNL1 MICOS10 MICOS13 MIF MRPL14 MRPS6 MSN MT-CO1 MT-CO2 MTLN MTPN MYADM MYL12A MYL12B MYL6 NAA38 NACA NCBP2AS2 NCOR2 NDUFA1 NDUFA11 NDUFA3 NDUFB11 NDUFB2 NDUFB3 NDUFS5 NDUFV2 NEDD8 NHERF1 NIBAN1 NKG7 NME2 NOP10 NPM1 NUP42 OAZ1 OST4 OSTF1 P4HB PABPC1 PARK7 PARP8 PCBP1 PDCD6 PDE3B PDE4D PDIA3 PER1 PFDN5 PFKFB3 PFN1 PGAM1 PIK3IP1 PIK3R1 PIM1 PLAAT3 PLAAT4 PLAC8 PLCG2 PLEK PNP PNRC1 POLD2 POLR2J3 POLR2L PPDPF PPIA PPP1CA PPP1R15A PPP1R18 PRDM1 PRDX1 PRDX2 PRDX5 PSMA5 PSMA7 PSMD8 PSME1 PSME2 PTGES3 PTMA PTPN6 RAC2 RACK1 RAN RAP1B RBIS RBL2 RBX1 RESF1 RGS1 RGS19 RHOA RHOF RHOH RIPOR2 RO60 ROMO1 RPL10 RPL10A RPL11 RPL12 RPL13 RPL14 RPL15 RPL17 RPL18 RPL18A RPL19 RPL21 RPL22 RPL23A RPL24 RPL26 RPL27 RPL28 RPL29 RPL3 RPL30 RPL32 RPL34 RPL35 RPL35A RPL36 RPL36A RPL36AL RPL37 RPL37A RPL38 RPL39 RPL4 RPL41 RPL5 RPL6 RPL7A RPL8 RPL9 RPLP0 RPLP1 RPLP2 RPN2 RPS10 RPS12 RPS13 RPS14 RPS15 RPS15A RPS16 RPS18 RPS19 RPS2 RPS21 RPS23 RPS24 RPS25 RPS26 RPS27 RPS27A RPS27L RPS28 RPS29 RPS3 RPS4X RPS5 RPS6 RPS7 RPS8 RPS9 RPSA S100A10 S100A11 S100A4 S100A6 S100B SASH3 SC5D SEC61B SEC61G SEC62 SEPTIN1 SEPTIN2 SEPTIN6 SEPTIN7 SEPTIN9 SERF2 SET SH3BGRL3 SHFL SIRAL2 SKP1 SLC25A6 SLC3A2 SLC66A3 SLC7A5 SMAP2 SNRPD2 SNX3 SOCS1 SOD1 SPCS1 SQSTM1 SRM SRP14 SRP9 SRSF9 SSR2 SSR4 STK17A SUMO2 SUN2 SYTL3 TAGAP TAGLN2 TAP1 TASOR TBC1D10C TCF7 TEX264 TGFB1 TLE1 TLE5 TMA7 TMBIM4 TMBIM6 TMCO1 TMEM258 TMEM50A TMEM59 TMSB10 TMSB4X TNFAIP8 TNFRSF1A TNFSF10 TNFSF14 TOB1 TOMM6 TOMM7 TPI1 TPT1 TRAF3IP3 TRAPPC1 TRAPPC5 TRIR TRMT112 TSC22D4 TSPO TUBA1A TUBA1B TUBB TUFM TWF2 TXNIP TYROBP UBA52 UBB UBC UBE2D3 UBE2M UBL5 UQCR10 UQCR11 UQCRB UQCRQ USP9Y VAMP2 VAMP8 VCP VIM WDR1 YBX1 YPEL3 YWHAH ZFP36 ZFP36L1 ZFP36L2 ZNF706 ZNHIT1

Column: CTM2-13-e1503-s002.xlsx-mDC_PDvsH-Unnamed_0
Caption: and PDDM, we investigated the DEGs for each cell type (Figure 2A and Tables **S3**)  Supporting information  Click here for additional data file
Genes (42): AREG ATP6V0C CDK2AP1 EEF1A1 EEF1G FOS HLA-DQA2 HLA-DRB5 IFI44L LYZ RPL10A RPL13 RPL18 RPL18A RPL19 RPL22 RPL23A RPL29 RPL3 RPL32 RPL35A RPL6 RPL7A RPL8 RPS12 RPS13 RPS15 RPS15A RPS2 RPS23 RPS27A RPS28 RPS6 RPS7 RPS8 RPS9 S100A4 SCO2 STK17B THBS1 TNFAIP3 TOMM6

Column: CTM2-13-e1503-s002.xlsx-pDC_PDvsH-Unnamed_0
Caption: and PDDM, we investigated the DEGs for each cell type (Figure 2A and Tables **S3**)  Supporting information  Click here for additional data file
Genes (9): AREG CXCR4 GPR183 LDLRAD4 SMIM3 THEMIS2 TSC22D3 ZFP36 ZFP36L2

Column: CTM2-13-e1503-s002.xlsx-platelet_PDvsH-Unnamed_0
Caption: and PDDM, we investigated the DEGs for each cell type (Figure 2A and Tables **S3**)  Supporting information  Click here for additional data file
Genes (236): AAK1 ACTB ACTG1 ACTR2 AIF1 ANXA2 ANXA3 APLP2 ARF1 ARL4C ARPC1B ARPC5 ATP5ME BCL11B BID BRI3 BTG1 C1orf162 CALM3 CAVIN2 CD14 CD151 CD2 CD247 CD3D CD3E CD3G CD63 CD74 CD9 CDKN2D CEBPD CFL1 CLU CMTM5 COTL1 CST3 CST7 CTSD CTSS CXCR4 CYB5R3 CYBB CYTH1 CYTIP DDIT4 DDX5 DUSP6 EEF1B2 EIF3A EMB ERV3-1 ETS1 EVL FAH FAM107B FCER1G FCN1 FGL2 FLNA FOS FYN GAPDH GAS2L1 GCC2 GLIPR1 GNAI2 GNLY GP9 GRN GSN GSTP1 GZMB GZMH H1-3 H2AC19 H3-3A HBG2 HLA-A HLA-DPA1 HLA-DRA HLA-DRB5 HLA-E HLA-F ID2 IER2 IFI30 IGFBP2 IKZF3 IL32 IL7R ILK ISG20 ITGA2B ITM2B KLF13 KLF2 KLRD1 LAMTOR1 LAMTOR4 LDHB LGALS1 LITAF LST1 LYZ MCL1 MFN2 MNDA MS4A6A MT-ATP8 MT-ND3 MT-ND6 MTPN MYH9 MYL4 MYL6 MYL9 MYO1F NAP1L1 NCOA4 NRGN OAZ1 ODC1 PARVB PF4 PF4V1 PFN1 PGRMC1 PIK3IP1 PIK3R1 PKM PLAAT1 PLAAT4 PLCG2 PLEK PNN PPBP PPP2R5C PRKAR2B PSAP RAC1 RNF11 RPL10A RPL11 RPL14 RPL19 RPL21 RPL23A RPL28 RPL3 RPL30 RPL31 RPL34 RPL35 RPL35A RPL36 RPL36A RPL37 RPL37A RPL38 RPL39 RPL41 RPL5 RPS15A RPS21 RPS25 RPS26 RPS27 RPS27A RPS28 RPS29 RPS3 RPS3A RPS4X RPS5 RPS6 RPS7 RPSA S100A11 S100A12 S100A4 S100A6 S100A8 S100A9 SAT1 SEC62 SERF2 SH3BGRL SH3BGRL3 SLFN5 SMIM1 SMIM5 SNCA SNRPN SOD2 SPARC SPON2 SRGN SRSF5 ST13 SYNE1 SYNE2 TAGLN2 TALDO1 TIMP1 TKT TLN1 TMEM50A TMSB4X TNFAIP3 TOMM20 TPM1 TPM4 TRA2B TREML1 TRIM22 TSPO TUBA1B TUBA1C TUBA4A TUBB2A TXK TXNIP TYMP TYROBP UQCRH VAMP8 VCAN VCL VIM VSIR WFDC1 YBX3 YWHAH ZFP36L1 ZFP36L2
